Gene lists read by software from the paper's tables and supplementary files (Rummagene). Names were converted to human gene symbols, whatever the organism studied; row order is not kept.

Genes (12): TMEM106B, POM121L2, TRANK1, ZNF804A, DRD2, ITIH4, DCC, CACNA1C, MAD1L1, SLC30A9, SYN2, KLHDC8B
Column: main.nxml--Nearest_gene
Caption: algorithm, we identified 26 and 59 independent loci associated with F1 and F2, respectively (**Table 2**)  Lead SNPs for the top ten loci per latent factor from multivariate association analysesRP11-6N13.1DDX6P1KLHDC8BSLC30A9RP11-397A16.3DRD2DCCTMEM106BSYN2RP11-259G18.2POM121L2TRANK1C10orf32-ASMT:AS3MTCACNA1CMAD1L1UBE2Q2P1ZNF804AITIH4NFU1P2AC073043.1

Genes (103): WDR55, TRIM26, COA8, VWA7, UBA7, H4C13, TUBB, BTN3A2, H3C11, MST1, SLC30A9, WDR6, DCC, HARS2, MON1A, CYSTM1, SPMIP2, ARHGAP27, H2AC14, NSF, PGBD1, PFDN1, DALRD3, GMPPB, TENM2, ZMAT2, SLC25A20, PRKAR2A, ERBB4, TMEM106B, QRICH1, BSN, AMIGO3, KANSL1, TCF4, LRRC37A2, APEH, H1-5, GABBR1, CCDC71, RHOA, CAMKV, ZNF311, CSE1L, CIMIP7, USP19, TAFA2, TRIM31, ARL17A, VARS1, IHO1, HLA-C, SEMA3F, LRRC37A, ARIH2, RBM6, TUSC2, HLA-B, CDYL2, SFTA2, ARL17B, USP4, TRMT61A, BEND4, H2BC13, CDHR4, H3C3, WNT3, IP6K1, HYAL1, SPPL2C, IK, STH, AKT3, FNIP2, DRD2, H2AC16, ZKSCAN4, MSH5, CRHR1, MST1R, KLC1, GRM5, OR2B2, LAMB2, HARS1, P4HTM, RNF123, RBM5, MAPT, DAG1, TFAP2B, CLIC1, NICN1, LSM2, KLHDC8B, GSDME, IFRD2, PSORS1C1, PLEKHM1, TRAIP, H2BC15, TCTA
Column: mmc2.xlsx-1D_DEP_MAGMA_GGWAS-Table_S1D_Gene-based_association_results_for_lifetime_symptoms_of_depression
Caption: window, we identified 23 independent loci associated with lifetime depressive, manic, and/or psychotic symptoms (**Tables S1**)  Table S1. Univariate GWAS results for symptoms of depression, mania, and psychosis, related to Figure 1

Genes (98): TCTA, DRD2, NSF, SLC25A20, MST1, GABBR1, HLA-C, H2BC15, SLC30A9, TMEM106B, RBM5, SEMA3F, BSN, IK, ZKSCAN4, TRIM26, USP19, HYAL1, KLHDC8B, IHO1, BEND4, DALRD3, H2BC13, DCC, MAPT, GRM5, COA8, CCDC71, SPMIP2, ZNF311, RBM6, VWA7, CYSTM1, TENM2, AKT3, P4HTM, CIMIP7, SPPL2C, USP4, PRKAR2A, ARIH2, HLA-B, GMPPB, TUSC2, CRHR1, CAMKV, WNT3, ARHGAP27, MON1A, KLC1, TFAP2B, CSE1L, OR2B2, MSH5, TRMT61A, TRIM31, IP6K1, APEH, PGBD1, IFRD2, RHOA, LSM2, BTN3A2, LRRC37A2, TAFA2, GSDME, ZMAT2, VARS1, NICN1, WDR6, WDR55, STH, HARS1, LRRC37A, ARL17B, FNIP2, SFTA2, CDYL2, HARS2, UBA7, PFDN1, QRICH1, ERBB4, CDHR4, H1-5, TCF4, TRAIP, DAG1, MST1R, RNF123, LAMB2, PSORS1C1, ARL17A, PLEKHM1, CLIC1, AMIGO3, KANSL1, TUBB
Column: mmc2.xlsx-1D_DEP_MAGMA_GGWAS-Unnamed_1

Genes (77): MST1R, SPPL2C, IP6K1, NDST2, SLC30A9, RBM5, ARL17B, BSN, LAMB2, RASSF1, SLC25A20, RHOA, MAPT, ARHGAP27, ARL17A, DAG1, KANSL1, TCF4, ZNF311, ZMYND10, LRRC37A, NSF, MMAB, LIN28B, PSORS1C1, WNT3, MUC22, CCDC71, NICN1, QRICH1, USP4, LRRC37A2, SH2B3, WDR6, HYAL1, CIMIP7, UBA7, RNF123, CRHR1, AMIGO3, KLHDC8B, ARIH2, MON1A, DALRD3, VARS1, TMEM106B, PTPN9, SEMA3F, SFTA2, DCC, RBM6, MST1, STH, GMPPB, CDHR4, IFRD2, BEND4, IHO1, HLA-B, TRAIP, AKT3, ERBB4, USP19, PLEKHM1, GABBR1, DRD2, ZSWIM8, TUSC2, MSH5, TCTA, SIN3A, CUX2, APEH, DCAF4L1, GRM5, CAMKV, LSM2
Column: mmc2.xlsx-1E_MAN_MAGMA_GGWAS-Table_S1E_Gene-based_association_results_for_lifetime_symptoms_of_mania; mmc2.xlsx-1E_MAN_MAGMA_GGWAS-Unnamed_1

Genes (40): BEND4, DCAF4L1, RBM5, TRAIP, COA8, MSH5, SEMA3F, SHPRH, CUX2, XRCC3, CCDC71, CIMIP7, UBA7, EPM2A, MON1A, DAG1, IP6K1, IHO1, SLC30A9, TMEM106B, CDHR4, ZNF311, GABBR1, TRMT61A, GSDME, RBM6, KLHDC8B, BSN, TFAP2B, CAMKV, TCTA, LAMB2, TCF4, MST1R, RHOA, DCC, RNF123, SGIP1, KLC1, NICN1
Column: mmc2.xlsx-1F_PSY_MAGMA_GGWAS-Table_S1F_Gene-based_association_results_for_lifetime_symptoms_of_psychosis; mmc2.xlsx-1F_PSY_MAGMA_GGWAS-Unnamed_1

Genes (477): ZNF541, RAD18, SCAND1, NPPA, SLC16A8, SLC26A4, ADCY7, CYP46A1, TTC9B, LGI4, NRXN3, CREG2, SOWAHA, ARPP19, CFAP68, LARGE1, NPTX1, XK, FUOM, B9D1, NXF2, SVOP, OC90, GLO1, TIMM29, CEP41, SLC25A14, CLPP, RBBP7, MUC19, SLIT1, SORD, THRA, SSR4, APAF1, CSE1L, ARMCX2, CACNB3, RNF181, GALNT18, UBE2I, ALG8, CKLF, SS18L2, PLAAT1, IL12RB2, UBE2T, ZER1, MYL6, CALHM2, FLCN, TMEM121, SLC30A3, PRRC2B, MLIP, AGBL5, L3MBTL3, RNASEK, CELF4, PSTPIP1, CA10, AGRN, PGA3, DRAP1, SND1, PCDH15, IL1B, FOXJ3, PID1, GGCT, M1AP, RER1, PTPN23, TRDN, RNASEH2C, GNB1L, PSD4, WASHC2C, RIMBP2, DRAXIN, ZNF613, MRPL49, PRRT1, ZSCAN18, OTUD5, DPM2, ARFGEF3, DDRGK1, NTNG2, DCAF7, JPT1, SAP30BP, CCT4, ECHDC3, HACD4, GNAO1, TAF10, LSM3, PDYN, NIT2, MTMR3, DDX54, UPP2, GPR6, TMEM234, DTNB, NPDC1, ZFTRAF1, RBM45, MED27, CCDC28A, PKD2L1, ATOH7, ANXA11, AP3M2, WFDC9, TAF7L, DMAC1, PSENEN, TSPAN17, AURKAIP1, FHIP1B, LRRC57, C14orf132, ZDHHC23, PUF60, SPMIP2, ZNF414, PCDH19, ZNF544, FAM185A, TM2D3, CFP, METTL26, LMO1, DTNBP1, CRLF3, AKIP1, ISOC1, ENTPD6, MAGEH1, EPOR, BSN, SEMA4F, UNC5D, CPNE6, DAP3, CHTF18, RMI2, ODAD2, TMEM8B, TPH2, SNTB2, PKIB, ACACA, BATF3, SV2B, DCAF15, TYMP, AP1M1, MRPL37, TRAIP, CFAP157, RGS6, GRHL1, C2orf80, NPY5R, TIMM10, EPHA5, SIVA1, AOC2, ZNF18, MRPS11, DDX47, C1R, RYBP, PODNL1, LINGO2, TMEM53, SDHAF1, MBOAT7, C1QTNF12, MPV17L2, RMP64, PPP4R4, SLC27A5, ERLIN1, CPT1C, TP53BP1, OSCP1, SNUPN, KCTD4, ATP5MF, BYSL, DCTN3, BBLN, NOP10, PPP1R1A, ST8SIA3, PJA1, ACTR3B, BRK1, RHBDD2, WDR54, AP1M2, SERPINF1, CDC42EP5, ZNF177, DCAF11, MMP1, TMEM205, MRTFB, NBL1, PPM1J, ZNF215, ZNF226, GSS, SLX4, STOML1, XRCC6, ATP6V0C, APRT, LRPAP1, RRAGB, PCDHA3, TRPV2, LIPG, EEF1AKMT1, COPE, PRKCG, TEX14, ZNF706, NPTX2, RRAGA, TMEM68, MESP1, RASAL1, ACTR10, SNCA, OCA2, RPP21, C2CD2L, TRIML2, LINGO1, HOPX, GABRE, GGCX, LTBP4, PLB1, KLHL25, SELENOW, VPS35, MSANTD1, C1orf53, TMC5, RPS18, TRIM27, CITED1, EID2B, IQCJ, STYK1, GUCY1B1, EMC6, PNCK, PTPRR, DMRTC1B, RASL11B, ARPC2, UCHL3, MRPS25, PTPN3, FZR1, SYNPR, ZNF418, METTL5, TUFT1, RTL6, MRPL28, TBCD, BCAR1, CNRIP1, RIIAD1, NUP88, PDHB, AGBL1, NUDT16L1, MAST1, MYCBP2, LCN15, CDK20, ICAM5, CHCHD6, GRM1, MMGT1, APEH, LIPH, ZNF580, PLD3, TMEM54, BZW2, CDC6, EXD1, DUSP28, SH3GL3, AKAP9, C1S, NABP1, ZNF436, FAM241B, SNRNP27, SH2D5, OR7C2, TPI1, UBL5, NEDD8, ENC1, OGG1, ANXA8, PDE4D, TRIB3, RIC8A, CPNE5, PYCR1, DNAAF10, CFAP276, ADGRL3, LIG1, NAA30, RPL35A, LY6H, ATP6V1C1, ITPKA, ANAPC5, COL21A1, CD36, PRPH2, HBG2, ME3, CMTM1, GPR155, EHBP1L1, RTRAF, RUSF1, TMEM107, USP11, NAA10, EXOC6, RTL8C, SLC8A2, HTR2C, LYRM4, VPS37D, CHMP1B, WDR25, SERINC3, OGT, MAPK11, STX1A, F12, SIDT1, TEX19, DMC1, HGSNAT, UCHL1, SYCN, CHMP4B, TLL1, CRY2, CCDC90B, DBH, NICN1, ARHGAP6, ACBD6, TEKT2, RNASEH2A, PSMB1, NHLRC1, PNPLA4, CRELD2, SNRPC, NPY2R, PSME1, ZNF26, MAD2L2, NELFE, VPS37B, EMC9, BCR, DGKB, DRD4, SPICE1, DUSP26, FGD3, VAC14, ARFIP2, BDNF, AGBL4, NR2F2, SH3GL2, PGRMC2, TMEM130, BMP8B, IMMP1L, TRAPPC5, CLPB, LRRC73, VPS37C, SCN2A, NWD2, SIGLEC11, COPS4, SGTA, CPLX3, TCAP, NSFL1C, FNDC9, PET100, ATP6AP1, RBM8A, NHP2, PDK2, TNFSF13B, MIF, ACAT2, PTCHD1, AKAP14, MICAL2, C1QC, SHISA4, TXN, NRG3, SLC7A3, SMARCE1, TAC3, NSD2, JAZF1, CAPSL, GTF2F2, STAT6, WASF1, FOXRED2, ACTR1A, COX6B1, TXNL4A, PSD3, CHAF1B, ISG15, SIGIRR, PDE2A, BLVRB, KLK10, ACKR1, RSPH9, C1QL1, MTPN, DEFB123, CRYM, SPATS2L, CCL28, ELOB, FAM117B, MTMR9, MSMP, CHID1, APOC4, YJEFN3, SLC52A2, ZDHHC14, A1BG, MIEF2, EMC10, PAK1, RABAC1, MYDGF, ZNF337, KIRREL3, EIF4E2
Column: mmc4.xlsx-3G_F1_AHBA-Table_S3G_Spatial_transcriptomic_similarity_results_for_F1
Caption: the specific molecular functions, cellular components, and biological processes tended to differ (Figure 4B; **Tables S3**)  Table S3. Biological annotation of GWAS results for F1 and F2, related to Figure 4

Genes (297): SPIN3, AGTRAP, ZNF543, RASSF5, LILRA6, STK38, LIPM, DEFB128, IL18R1, SNX5, GRM3, GORAB, POFUT3, CGB2, RBP2, EPHB2, PSKH2, MDFIC, TLE3, RBAK, ROBO4, SALL3, AHSG, PARD6A, SLC36A3, ADAM33, LUM, LENG1, ENO3, TTF2, SLC35F1, SALL1, VAX1, ABCC12, MYO3A, SLC46A2, OR10G3, TCF23, PGBD1, DYRK1A, OR6M1, FHL3, ALPK3, CCL21, TRMT61A, RPE65, COG7, VSIG2, CR2, RGS9BP, CBLN1, EPHA1, JRKL, OR4D6, ADORA2A, NR3C1, POM121, ZNF296, GXYLT2, CCDC185, SOX12, ANKK1, ABCG5, CD72, OR10K1, ACTL10, AHCTF1, SDK1, BEST3, PRDM6, SPRY4, PPEF1, PRAP1, PRR21, GLYATL2, ZNF79, EPHB3, MKLN1, CLDN22, ATP8B1, PTBP1, SPTBN2, FANCC, RAB27A, SH3PXD2B, DLX5, BRINP2, GPR26, DAXX, SSX5, PYROXD2, ABCC2, INSL5, SORCS2, ARHGAP24, NEDD9, IHH, CASP12, IMPDH2, INTS3, NMUR1, LAX1, TAL1, ZIC3, ANAPC15, KCNJ15, GAB4, WFDC1, CCDC80, AVPR1A, OR2AE1, FSAF1, TRAM1L1, MMEL1, MEA1, SLC1A7, RANBP1, EIF2A, WARS2, GGT1, TWIST2, ZDHHC16, PRDM10, XPNPEP2, ELP5, ENGASE, SIGLEC14, ACTN3, C8G, ABHD4, C1QL4, ZIC2, CHRNB1, ETF1, BIRC5, HS3ST6, AADAT, ADAMTSL1, RRP15, CCDC186, SUPT16H, SCNN1D, CD70, MAPK13, OR4C15, IQCH, FOXF1, KCNH3, ADCY4, OVOL2, C12orf43, FGFRL1, TCF7, SCAF8, KCNG4, PGCKA1, CDAN1, GPR143, COL23A1, ATOH8, TRIM40, PBRM1, HOXD11, NRIP2, MAVS, ARSF, SLURP1, CYREN, AGA, OR2V2, PPP1R9A, TACR3, SLC43A1, FCAMR, SCML1, GAST, TNC, RTL1, SLC5A4, SCUBE1, KIAA0319L, PINX1, CRIPTO3, ALDH3A1, LTN1, UBE2D4, CTRL, RGR, MRGPRX4, OR2W3, HSD17B7, PYY, GALNT12, FLT4, HSPB8, CIB1, BCAT2, MPL, COXFA4L3, SLC16A4, INPP4A, BTC, UBE3B, DFFB, TRIM47, TXNDC16, ZBTB42, ALPL, ACSM3, SIX1, NRIP1, ZNF799, PRAC1, FOSL1, SNX29, RBP1, CCDC167, DPEP2, LEO1, HIP1, OBP2B, SARDH, DYNAP, ZSCAN22, ACP4, BTBD10, KRTAP19-4, TMEM179B, NATD1, STAT5A, PCDH20, ACADS, SHOX2, RPH3AL, INO80C, PGLYRP2, EHD4, NOD1, TSPAN15, EFCAB6, ADTRP, PLEKHG2, NME7, SGCE, FRMPD4, RHEBL1, SPMAP2, HBE1, COL6A5, ZNF684, RPH3A, ZNF202, MED9, CHRNB3, ZNF433, CD40, PRKD1, PIP4K2A, OR2M5, ZFX, H3C15, KDM3A, SERPINA11, UBTD2, RNASE13, ANXA2R, OR6N2, GPATCH1, GRB7, ZNF474, LIFR, CCNF, PSMA8, SPRY1, UMOD, BATF2, TAAR1, FAS, GABPB1, GML, PRPH, CCDC154, KLHL29, TOR1AIP2, HIC1, PLIN3, ADRA2A, PABPC4L, MAFF, TMEM254, WFDC12, HSD11B1L, PRDM1, NKX2-2, TTLL3, TFF2, HRC
Column: mmc4.xlsx-3H_F2_AHBA-Table_S3H_Spatial_transcriptomic_similarity_results_for_F2

Genes (190): H3C12, H2BC14, H4C4, MAPT, COA8, SNX33, QRICH1, TRIM27, LSMEM2, SPPL2C, ZNF311, PGBD1, CKB, OR2B6, ZSCAN12, H2BC11, TMEM33, ZSCAN16, IMP3, DAG1, H4C1, OR2J2, TRIM38, SLC17A3, WNT3, TRAIP, MYO1H, BTN3A3, NDUFAF3, RHOA, GNAI2, SNUPN, BSN, SCAND3, H2AC17, OR10C1, TMEM106B, POM121L2, TRMT61A, NICN1, TIMP4, BTN2A2, OR11A1, USP19, KLHDC8B, ZNF184, ZSCAN31, H2BC15, USP4, RBM5, FURIN, INKA1, GPX1, LRRC37A2, H3C4, H3C3, ATP5MJ, BEND4, OR5V1, HYAL3, C3orf62, TCF4, H4C12, TUSC2, ZKSCAN4, XRCC3, UBA7, SLC30A9, H4C13, H1-5, MAS1L, GSDME, H2AC13, BTN1A1, PPP1R13B, CRHR1, H2BC5, SCGN, LAMB2, GMPPB, H2AC6, SLC17A2, UBE3B, ARHGAP27, OR2H2, PRKAR2A, NSF, STH, H2AC15, BAG5, NEIL1, HYAL1, H1-1, AMIGO3, H2BC17, MST1, H2AC14, SIN3A, ZNF391, IP6K1, OR14J1, RASSF1, SLC25A20, PLEKHM1, H2AC11, OR2B3, BTN2A1, H3C1, SLC17A1, MON1A, IHO1, DCAF4L1, GABBR1, BTN3A2, H3C11, HYAL2, OR2W1, MAN2C1, HFE, ABT1, APEH, RNF123, RBM6, H3C8, SLC17A4, GRIA1, CCDC71, TCTA, H4C11, GPX5, H2AC4, ARL17A, ARL17B, ARIH2, IP6K2, BTN3A1, ZKSCAN8, CDHR4, TDRD9, ZNF165, DALRD3, H4C2, P4HTM, MVK, H2BC13, GOLGA6D, H4C5, LRRC37A, KLC1, H2AC7, OR2B2, H3C10, OR2J3, GRM5, H2AC16, CAMKV, DCC, KANSL1, UBD, IFRD2, OR12D2, MMAB, CIMIP7, AMT, ZNF322, PTPN9, ERBB4, ZSCAN9, HMGN4, ZSCAN23, DRD2, NKAPL, COMMD4, WDR6, FES, SEMA3F, GNAT1, IMPDH2, PRSS16, MST1R, OR12D3, ZKSCAN3, H2BC3, NCKIPSD, ZFYVE21, KCTD10, H3C2, OR2H1, GPX6, OR2J1
Column: mmc3.xlsx-2D_F1_Positional_Mapping-Unnamed_1
Caption: identified 26 and 59 independent loci associated with F1 and F2, respectively (Table 2; **Tables S2**)  Table S2. Multivariate GWAS results for F1 and F2, related to Figure 3

Genes (173): POM121L2, DALRD3, HYAL1, SLC25A20, GMPPB, H2BC15, SNUPN, TRMT61A, OR2H2, GPX6, TUSC2, GRM5, DRD2, TRIM27, SCGN, APEH, H1-1, H2BC4, PGBD1, TMEM33, HYAL2, ZNF322, BSN, OR5V1, IMP3, UBD, HYAL3, OR2J1, NICN1, IP6K1, LRRC37A, INKA1, P4HTM, TCTA, H2AC7, SLC17A3, HFE, IHO1, ZSCAN16, MAS1L, HMGN4, SPPL2C, H3C4, SNX33, AMIGO3, LSMEM2, ZNF184, H2BC11, MAN2C1, H2BC5, IFRD2, GSDME, AMT, MYO1H, KLHDC8B, OR2B6, NAA80, NDUFAF3, ZKSCAN3, GRIA1, USP19, SLC17A1, NSF, BTN2A2, OR2J3, PTPN9, ARL17B, NEIL1, OR10C1, NCKIPSD, ABT1, CCDC71, DCAF4L1, NKAPL, RNF123, BTN1A1, DAG1, OR2B3, PPP1R13B, GABBR1, QRICH1, SLC30A9, CKB, SLC17A4, RHOA, MST1, CIMIP7, COMMD4, GNAI2, H2AC6, STH, DCC, TIMP4, PRKAR2A, OR2B2, ARHGAP27, FURIN, GPX1, H2AC13, WNT3, LRRC37A2, SIN3A, H4C11, LAMB2, SEMA3F, ATP5MJ, SCAND3, ZSCAN12, ZSCAN9, PLEKHM1, CAMKV, MST1R, USP4, IMPDH2, UBE3B, ZKSCAN4, GOLGA6D, RBM5, TDRD9, RASSF1, ZNF391, H2BC13, BTN3A1, ARL17A, H2AC11, ZNF165, CRHR1, ZSCAN31, TCF4, RBM6, OR14J1, SLC17A2, GNAT1, ZNF311, TMEM106B, MON1A, TRIM38, ZFYVE21, OR11A1, H1-5, TRAIP, BTN3A2, COA8, OR12D3, ERBB4, CDHR4, OR2H1, KCTD10, XRCC3, ARIH2, QARS1, UBA7, MVK, OR2J2, FES, OR2W1, GPX5, BTN2A1, ZKSCAN8, C3orf62, MAPT, BAG5, PRSS16, PALS2, MMAB, BEND4, IP6K2, ZSCAN23, KLC1, BTN3A3, KANSL1, H3C12, WDR6
Column: mmc3.xlsx-2D_F1_Positional_Mapping-Unnamed_2
Caption: identified 26 and 59 independent loci associated with F1 and F2, respectively (Table 2; **Tables S2**)  Table S2. Multivariate GWAS results for F1 and F2, related to Figure 3

Genes (191): FURIN, SLC30A9, H2AC11, MYO1H, H3C4, TMEM33, IHO1, DCC, LRRC37A, OR2H1, H2BC13, TCF4, MST1, PRSS16, QRICH1, BEND4, NDUFAF3, H4C2, GABBR1, H2AC16, POM121L2, OR2W1, OR10C1, TRIM38, IFRD2, CAMKV, HYAL3, H3C11, H2AC17, OR12D3, H2AC6, H4C5, NKAPL, INKA1, H3C1, OR2H2, CCDC71, H2AC7, H4C12, DAG1, GPX6, HYAL2, SNX33, WNT3, MAS1L, XRCC3, KLC1, OR2B6, SLC17A3, ZNF184, MMAB, GRM5, PLEKHM1, BTN2A1, ZSCAN16, ZKSCAN3, USP19, BTN2A2, NSF, H3C10, DALRD3, OR2B3, UBD, PRKAR2A, TRAIP, COA8, ZSCAN23, ZNF391, GNAT1, HYAL1, RHOA, MAPT, ZNF311, USP4, OR12D2, MST1R, BTN1A1, NCKIPSD, GPX1, FNDC3A, TRIM27, MAN2C1, OR2J3, H4C4, PPP1R13B, LRRC37A2, SPPL2C, H2BC17, OR5V1, H2AC15, H2BC3, H2BC11, GNAI2, SCAND3, GMPPB, ARIH2, ZKSCAN8, LAMB2, H4C13, IMP3, APEH, OR2J2, H2BC5, H3C8, RASSF1, ZSCAN12, GSDME, ZSCAN9, ARHGAP27, H3C3, PTPN9, KANSL1, H2AC13, SLC17A1, SLC17A2, OR2B2, UBA7, STH, FES, ZKSCAN4, ABT1, H2AC4, ATP5MJ, GOLGA6D, SLC17A4, HMGN4, H3C2, C3orf62, NEIL1, PGBD1, TDRD9, H3C12, SCGN, ZNF322, P4HTM, IP6K2, BSN, AMIGO3, ZFYVE21, GRIA1, H1-5, IP6K1, SNUPN, OR11A1, TUSC2, OR14J1, TCTA, SEMA3F, GPX5, MVK, CRHR1, HFE, TRMT61A, WDR6, AMT, H4C11, ZSCAN31, SIN3A, ARL17B, BTN3A2, H2AC14, TIMP4, RBM6, BTN3A1, KCTD10, BAG5, LSMEM2, H2BC14, ZNF165, CIMIP7, IMPDH2, COMMD4, TMEM106B, H4C1, CDHR4, CKB, RNF123, H1-1, H2BC15, ERBB4, ARL17A, NICN1, DCAF4L1, RBM5, BTN3A3, KLHDC8B, UBE3B, DRD2, SLC25A20, OR2J1, MON1A
Column: mmc3.xlsx-2D_F1_Positional_Mapping-Unnamed_9
Caption: identified 26 and 59 independent loci associated with F1 and F2, respectively (Table 2; **Tables S2**)  Table S2. Multivariate GWAS results for F1 and F2, related to Figure 3

Genes (77): TREX1, TIMP4, MMAB, ARL17A, IP6K1, MST1R, RBM6, EFCAB13, FURIN, DALRD3, ZNF589, NCKIPSD, ZSCAN23, ZSCAN31, BEND4, AMT, PGBD1, P4HTM, CDC25A, ZSCAN9, SNUPN, GPX1, WNT3, USP4, TMEM106B, GSDME, FMNL1, SPPL2C, NMT1, MARK3, H2BC12, BTN2A2, BTN3A2, WDR6, NICN1, ARL17B, KIF26A, ZNF391, CRHR1, LRRC37A2, ARHGAP27, UBE3B, SEMA3F, LRRC37A, SLC30A9, SCAND3, QRICH1, INKA1, DCAF4L1, HYAL3, BSN, KLHDC8B, MST1, PRKAR2A, MAPT, ZKSCAN8, PRSS16, MAN2C1, CCDC71, ZNF311, CKB, BAG5, GABBR1, ZKSCAN3, XRCC3, BTN3A3, PLEKHM1, TRIM27, COA8, GMPPB, ATRIP, TMA7, RNF123, KANSL1, UCN2, NSF, RASSF1
Column: mmc3.xlsx-2E_F1_eQTL_Mapping-Unnamed_1
Caption: identified 26 and 59 independent loci associated with F1 and F2, respectively (Table 2; **Tables S2**)  Table S2. Multivariate GWAS results for F1 and F2, related to Figure 3

Genes (79): HYAL3, FURIN, DCAF4L1, CDC25A, GPX1, RBM6, COA8, ZSCAN31, MAN2C1, ZKSCAN3, DALRD3, NICN1, PALS2, PGBD1, CCDC71, BTN2A2, NSF, P4HTM, PLEKHM1, GSDME, MMAB, ARHGAP27, PRSS16, BTN3A2, ARL17A, CKB, SEMA3F, TRIM27, NCKIPSD, MARK3, PRKAR2A, ARL17B, KIF26A, UCN2, NAA80, RNF123, TREX1, TMA7, FMNL1, SCAND3, TIMP4, SPPL2C, SLC30A9, IP6K1, BSN, BEND4, WDR6, NMT1, RASSF1, CRHR1, KLHDC8B, ZNF311, XRCC3, QRICH1, WNT3, UBE3B, LRRC37A, ZSCAN23, INKA1, MAPT, BAG5, ZSCAN9, GMPPB, MST1R, MST1, EFCAB13, LRRC37A2, ZNF589, ZKSCAN8, TMEM106B, KANSL1, ATRIP, H2BC12, BTN3A3, SNUPN, USP4, AMT, GABBR1, ZNF391
Column: mmc3.xlsx-2E_F1_eQTL_Mapping-Unnamed_2
Caption: identified 26 and 59 independent loci associated with F1 and F2, respectively (Table 2; **Tables S2**)  Table S2. Multivariate GWAS results for F1 and F2, related to Figure 3

Genes (78): TRIM27, RBM6, LRRC37A, SEMA3F, BTN3A3, ZKSCAN3, GSDME, KIF26A, ZSCAN23, KLHDC8B, MST1R, SLC30A9, SNUPN, RASSF1, GABBR1, H2BC12, EFCAB13, MAPT, TMA7, PGBD1, WNT3, FURIN, ATRIP, GPX1, PRKAR2A, TREX1, HYAL3, XRCC3, DCAF4L1, ZKSCAN8, CCDC71, PRSS16, UCN2, SCAND3, BTN2A2, BEND4, ARHGAP27, P4HTM, ZSCAN9, UBE3B, SPPL2C, AMT, NMT1, WDR6, ZNF589, KANSL1, USP4, FNDC3A, NSF, RNF123, ARL17B, IP6K1, PLEKHM1, MMAB, LRRC37A2, CKB, COA8, FMNL1, TMEM106B, ZNF311, BAG5, MARK3, NCKIPSD, GMPPB, ZSCAN31, CDC25A, CRHR1, ARL17A, MAN2C1, NICN1, BSN, TIMP4, BTN3A2, QRICH1, ZNF391, DALRD3, INKA1, MST1
Column: mmc3.xlsx-2E_F1_eQTL_Mapping-Unnamed_9
Caption: identified 26 and 59 independent loci associated with F1 and F2, respectively (Table 2; **Tables S2**)  Table S2. Multivariate GWAS results for F1 and F2, related to Figure 3

Genes (172): ZFYVE21, TTC12, CCDC126, STH, H3C2, CKB, BTN3A2, GMNN, H1-6, H4C9, EIF5, TDRD9, UBE3B, P4HTM, H1-5, H1-2, ZMYND10, H4C3, H4C12, CYCS, TMA7, CYB561D2, HEXIM2, SPATA32, GNAT1, TXNL1, TIMP4, FAM187A, MALSU1, ATRIP, FAM222A, SSH1, FAM216A, WDR6, GPN3, SNUPN, BTN3A3, BTN3A1, WNT3, SVOP, GLTP, UBE2Q2, ZNF322, UBD, GRIA1, H2AC4, NKAPL, DALRD3, H4C5, GMPPB, KLHDC8B, CCDC71, MARK3, H4C11, MAN2C1, H2BC17, OR2H2, FMNL1, H2AC14, H4C7, RBM5, CCDC43, TRAIP, XRCC3, TCHP, ZSCAN16, LSMEM2, H2AC17, ZNF184, ATP5MJ, HFE, H3C10, RHOA, PPP1CC, H2BC11, H3C4, GNAI2, NCKIPSD, STARD6, CELSR3, QRICH1, KCTD10, ZKSCAN3, PLET1, PTPN23, NICN1, DAO, FOXN4, H1-3, MAPT, CACNA2D2, ZSCAN12, MKRN2OS, H3C11, UQCRC1, CAMKV, PPARG, IP6K1, LAMB2, H3C7, H4C8, H3C12, AMIGO3, SNX33, PLXNB1, BTN2A1, C18orf54, H2AC7, USP19, C3orf62, PRKAR2A, SLC26A6, AMT, CIMIP7, MYL4, BTN1A1, DAG1, TUSC2, CCDC51, H3C8, H2AC15, NPRL2, H4C2, H4C6, H3C6, C6orf62, H2BC15, CAMP, TCTA, TMEM115, HIGD1B, H4C4, ARIH2, H2BC9, PTPN9, DCDC2, PRSS16, WNT9B, ZBTB16, ANKRD9, H2AC8, H2BC13, H3C1, NDUFAF3, H4C13, CARMIL1, MON1A, ZNF589, H2AC16, BSN, BTN2A2, NME6, ZKSCAN4, H2AC13, HYAL2, OSBPL3, H4C1, H2BC14, H2AC12, TREX1, TMPRSS5, PGBD1, DNAAF19, H2BC12, WDR7, RASSF1, UCHL1, ZNF391, ZKSCAN8, EFTUD2, H2AC11, ZSCAN9
Column: mmc3.xlsx-2F_F1_Chromatin_Mapping-Unnamed_1; mmc3.xlsx-2F_F1_Chromatin_Mapping-Unnamed_9
Caption: identified 26 and 59 independent loci associated with F1 and F2, respectively (Table 2; **Tables S2**)  Table S2. Multivariate GWAS results for F1 and F2, related to Figure 3

Genes (147): ATP5MJ, UCHL1, ZFYVE21, CAMKV, QARS1, ATRIP, ZSCAN16, PTPN23, ZMYND10, IP6K1, MON1A, NKAPL, TCHP, DNAAF19, UQCRC1, TUSC2, PGBD1, HIGD1B, HFE, H1-5, PPP1CC, TMEM115, TRAIP, ZBTB16, P4HTM, LAMB2, TXNL1, EIF5, PRSS16, BTN3A2, PLET1, ZKSCAN4, TREX1, ZSCAN12, MAPT, WNT9B, ZKSCAN8, SPATA32, HEXIM2, CIMIP7, FAM222A, PRKAR2A, CAMP, FMNL1, H2BC13, C18orf54, RHOA, GPN3, FOXN4, DALRD3, ZNF322, CKB, FAM187A, AMIGO3, TTC12, H1-3, BTN3A3, PLXNB1, BTN2A1, H1-6, FAM216A, PTPN9, MKRN2OS, ZNF589, CCDC71, XRCC3, DAG1, OSBPL3, H3C4, DCDC2, C6orf62, NME6, SNUPN, MALSU1, TMA7, QRICH1, WDR7, CARMIL1, LSMEM2, H4C8, TMPRSS5, ZKSCAN3, GNAI2, BTN1A1, RBM5, GNAT1, C3orf62, H2AC11, NICN1, NCKIPSD, CYB561D2, GRIA1, SVOP, SSH1, WNT3, HYAL2, PPARG, ZNF184, TCTA, AMT, ARIH2, CELSR3, EFTUD2, TIMP4, CCDC126, DAO, CCDC51, H2BC11, H2BC12, MARK3, H3C12, H1-2, H2AC7, ZSCAN9, STH, MAN2C1, KLHDC8B, MYL4, NDUFAF3, ANKRD9, BSN, UBE2Q2, BTN3A1, OR2H2, ZNF391, H2BC15, UBE3B, KCTD10, BTN2A2, H4C3, USP19, CACNA2D2, TDRD9, RASSF1, CCDC43, H2AC13, UBD, CYCS, WDR6, GMPPB, H4C11, SLC26A6, GMNN, NPRL2, GLTP, SNX33, STARD6
Column: mmc3.xlsx-2F_F1_Chromatin_Mapping-Unnamed_2
Caption: identified 26 and 59 independent loci associated with F1 and F2, respectively (Table 2; **Tables S2**)  Table S2. Multivariate GWAS results for F1 and F2, related to Figure 3

Genes (284): H4C5, STK4, VSIG2, ARL3, ZSCAN16, H2BC17, BTN3A3, CHRNB4, GRIN2A, NEK4, UQCC5, H2AC17, H2AC11, H3C6, CNTN4, CYP17A1, ARL6IP4, YPEL3, XRCC3, CACNB2, ALDOA, HIRIP3, BTN2A1, RFTN2, H2BC3, ZKSCAN4, CYP2D6, TBX6, AS3MT, SPATS2L, ZKSCAN3, OR2J1, TMEM219, H2AC12, H3C3, POM121L2, MAD1L1, STIMATE, H1-4, STIMATE-MUSTN1, HYKK, TLCD3B, SLC32A1, HMGN4, CNNM2, H2AC7, ADAM22, HSPD1, H1-1, H4C9, SLC17A2, SUFU, NT5DC2, SLC39A8, STAT6, NKAPL, KIFC1, NAB2, NGEF, WDR73, ZKSCAN8, KCNS1, ANKRD44, ABCB1, AKT3, ZSCAN2, STAB1, ALPK3, MPHOSPH9, TYW5, TRIM27, GPX6, SLC25A40, ZNF165, FURIN, NISCH, OR2W1, WBP2NL, ZNF184, GOLGA6L4, OR2B3, ANKS1B, SF3B1, C1orf54, RILPL2, ZNF592, SPCS1, H2AC6, H2BC15, H3C2, C2orf69, CNNM3, PHETA2, ZSCAN23, GIGYF2, OGFOD2, NT5C2, FES, CACNA1C, PRSS35, ACTR5, ITIH3, RUNDC3B, ESAM, OSBPL3, OR14J1, MYO1A, ZNF311, PTPRF, DPYD, KMT5A, CA14, COA8, FTCDNL1, H1-3, HSPE1-MOB4, BTN3A1, CUTA, PHF1, PHF7, WBP1L, IREB2, MAPK3, BAP1, KCNJ13, SLC17A4, WDR82, H2BC14, H3C12, HSPA9, GDPD3, BTN1A1, CARMIL1, INA, H3C11, MARS2, ZBTB9, ZNF391, ABCB9, NEMP1, APH1A, HCN1, ZSCAN9, H3C4, H2AC13, H2AC15, H2AC4, INO80E, MOB4, BCL11B, TOMM34, COQ10B, H2BC11, BAG5, H3C8, DRD2, BANK1, BOLL, PPP1R13B, NMB, GLT8D1, DNAH1, PSMD6, KDM4A, TRIM8, ITIH4, LMAN2L, SMDT1, SEMA4C, VPS45, TWF2, SLC68A1, TSNARE1, SFMBT1, BABAM2, SLC17A3, MSRA, SNAP91, PPM1M, H2AC14, SLC17A1, CHRNA5, ALAS1, OR2J3, CNNM4, CHRNA3, TLR9, PPP1R16B, ZNF322, C3orf49, H3C10, THOC7, NRGN, OR2J2, SCAND3, FIMP1, PSMA4, H4C2, ANP32E, PPP4C, H4C1, BTN2A2, RFT1, H1-6, CKB, TRMT61A, H4C4, SCGN, ACTR1A, H4C3, HSPE1, RBKS, DBF4, TRIM38, TRANK1, KDM3B, MUSTN1, HFE, SYNGAP1, PBRM1, CDK2AP1, CACNA1I, KLC1, TCF20, DOC2A, NDUFA6, OR2B6, ZSCAN31, PITPNM2, MTRFR, PGBD1, H4C13, H2BC12, GSDME, PLEKHO1, SEMA3G, TFAP2B, H2BC5, PRSS16, PCGF6, SBNO1, ABT1, ANKRD23, TAOK2, GRM3, ZNF804A, CDC25C, BAK1, ETF1, H2AC16, BORCS7, SNX19, ASPHD1, KCTD13, BTN3A2, H3C1, SFXN2, MMP16, ADAMTSL3, GNL3, CTNNA1, GPX5, SEC11A, PLCL1, SNORC, FAM53C, ZSCAN12, VRK2, OR2B2, GLYCTK, ZFYVE21, H4C12, H4C11, NAGA, GFRA3, MRPL33, ITIH1, H1-2, ANKRD39, H2BC13, ATXN7, TAC3, ZSWIM6, H1-5
Column: mmc3.xlsx-2H_F2_Positional_Mapping-Unnamed_1
Caption: identified 26 and 59 independent loci associated with F1 and F2, respectively (Table 2; **Tables S2**)  Table S2. Multivariate GWAS results for F1 and F2, related to Figure 3

Paper: PMC9264403 (part 1 of 2)
